Paper: PMC4642457
Gene lists read by software from the paper's tables and supplementary files (Rummagene). Names were converted to human gene symbols, whatever the organism studied; row order is not kept.

Column: srep16462.nxml--Location
Caption: 1. The haplotype of the mummy has 51 variants with respect to the rCRS17 (**Table 1**)  Variants found in the mitogenome of the Inca mummy using the rCRS17 as a referenceHVS-212 S16 SND1ND2CO1ATP6CO3ND3ND4ND5ND6CYTBHVS-1
Genes (8): MT-CYB MT-ATP6 MT-ND2 MT-ND4 MT-ND1 MT-ND3 MT-ND5 MT-ND6
